Paper: PMC6264484
Gene lists read by software from the paper's tables and supplementary files (Rummagene). Names were converted to human gene symbols, whatever the organism studied; row order is not kept.

Column: pone.0206478.s005.xlsx-All_proteins_2_unique_peptides-Gene_name
Caption: protein. With this choice, the number of proteins decreased from 791 to 610 proteins (**S2 File**)  CSF protein list (610).All listed proteins were identified with at least two unique peptides in at least one sample. The file provides information regarding protein IDs, protein names, gene names, numbers of unique peptides and LFQ intensities for every sample.(XLSX)  Click here for additional data file
Genes (580): A1BG, A2M, ACHE, ADAM10, ADAM11, ADAM22, ADAM23, ADGRB1, ADGRB3, ADGRL1, ADGRL3, AEBP1, AFM, AGA, AGRN, AGT, AHSG, ALB, ALCAM, ALDOA, ALDOC, AMBP, AMY2B, ANG, AP2B1, APLP1, APLP2, APOA1, APOA2, APOA4, APOB, APOD, APOE, APOH, APOL1, APOM, APP, ART3, ASAH1, ATP6AP1, ATP6AP2, ATRN, AXL, AZGP1, B2M, B3GALNT1, B4GAT1, BASP1, BCAM, BCAN, BCHE, BGN, BPNT2, BSG, BTD, C16orf89, C1QA, C1QB, C1QC, C1R, C1RL, C1S, C2, C3, C4A, C4B, C4BPA, C5, C6, C7, C8A, C8B, C8G, C9, CA10, CA4, CACHD1, CACNA2D1, CACNA2D2, CADM1, CADM2, CADM3, CADM4, CALB1, CALR, CALY, CAMK2A, CANT1, CARTPT, CBLN3, CBLN4, CCL14, CCN2, CD14, CD163, CD44, CD55, CD59, CD5L, CD99, CD99L2, CDH10, CDH11, CDH13, CDH15, CDH2, CDH6, CDH8, CEL, CELSR2, CFB, CFD, CFH, CFHR1, CFI, CFL1, CGREF1, CHGA, CHGB, CHI3L1, CHIT1, CHL1, CHRD, CHRDL1, CHST15, CLEC11A, CLEC3B, CLIC4, CLN5, CLSTN1, CLSTN3, CLU, CNDP1, CNTFR, CNTN1, CNTN2, CNTN3, CNTN4, CNTNAP2, CNTNAP4, COL18A1, COL1A1, COL1A2, COL3A1, COL6A1, COL6A2, COL6A3, COMP, CP, CPB2, CPE, CPN2, CPQ, CPVL, CRABP1, CRTAC1, CSF1, CSF1R, CSPG4, CST3, CTBS, CTSB, CTSC, CTSD, CTSF, CTSH, CTSL, CTSS, CTSZ, CUTA, CYCS, DAG1, DCC, DCN, DDAH1, DDR1, DGCR2, DIPK1C, DKK3, DNER, DPP7, DSC1, DSC2, ECM1, ECM2, ECRG4, EFCAB14, EFEMP1, EFEMP2, EFNA3, EFNA5, EFNB1, EFNB2, ELN, ENDOD1, ENO1, ENO2, ENPP2, EPDR1, EPHA10, EPHA4, EPHA7, EPHB6, ERAP1, EXTL2, F10, F12, F13B, F2, F5, F9, FABP3, FAM3C, FAT2, FBLN1, FBLN2, FBLN5, FBN1, FCGBP, FCGR2A, FETUB, FGA, FGB, FGFR1, FGFR2, FGFR3, FGG, FMOD, FN1, FOLR2, FRRS1L, FRZB, FSTL1, FSTL4, FUCA2, GAA, GALNT2, GALNT6, GALNT7, GANAB, GAPDH, GAS6, GC, GDA, GDI1, GFRA2, GGH, GM2A, GNPTG, GNS, GOLIM4, GOLM1, GOT1, GOT2, GPC1, GPI, GPLD1, GPR37, GPX3, GRIA4, GSN, GSTP1, HABP2, HBB, HEXA, HEXB, HGFAC, HP, HPR, HPX, HRG, HSPA1L, HSPA5, HSPG2, HTRA1, HYOU1, ICAM5, ICOSLG, IDS, IGF2, IGFALS, IGFBP2, IGFBP3, IGFBP4, IGFBP5, IGFBP6, IGFBP7, IGSF8, IL6ST, ISLR, ITIH1, ITIH2, ITIH3, ITIH4, ITIH5, JAM3, JCHAIN, KIAA0319, KIAA1549L, KIT, KLK6, KLKB1, KNG1, KRT2, L1CAM, LAMA2, LAMB1, LAMB2, LAMC1, LAMP2, LBP, LCAT, LCP1, LDHA, LDHB, LGALS1, LGALS3BP, LINGO1, LMAN2, LRG1, LRP1, LRRC4B, LSAMP, LTBP1, LTBP2, LTBP4, LTF, LUM, LYVE1, LYZ, MAG, MAN1A1, MAN1C1, MAN2A1, MAN2A2, MANBA, MANSC1, MASP1, MCAM, MDGA1, MDH1, MEGF10, MEGF8, MFAP4, MFGE8, MIA, MINPP1, MMP2, MMRN2, MOG, MRC1, MRC2, MSN, MST1, MSTN, MXRA8, MYDGF, MYO5C, NAXE, NCAM1, NCAM2, NCAN, NECTIN1, NEGR1, NELL2, NENF, NEO1, NFASC, NICOL1, NID1, NID2, NPC2, NPDC1, NPEPPS, NPTN, NPTX1, NPTX2, NPTXR, NRCAM, NRN1, NRP1, NRP2, NRXN1, NRXN2, NRXN3, NTM, NTNG1, NTRK2, NUCB1, OAF, OGN, OLFML3, OMD, OMG, OPCML, ORM1, ORM2, OSCAR, PAM, PAPLN, PARK7, PCDH1, PCDH17, PCDH7, PCDH8, PCDH9, PCDHAC2, PCDHGC5, PCMT1, PCOLCE, PCSK1N, PCSK2, PDE4DIP, PDIA3, PDYN, PEBP1, PEBP4, PENK, PFN1, PGAM1, PGK1, PGLYRP2, PI16, PIGR, PIK3IP1, PKM, PLBD2, PLD3, PLD4, PLEKHB1, PLG, PLOD1, PLTP, PLXDC2, PLXNB1, PLXNB2, PODXL2, POMGNT1, PON1, PPIB, PPIC, PRCP, PRDX1, PRDX2, PRELP, PRG4, PRKCSH, PRNP, PROC, PROCR, PROS1, PROZ, PRRT2, PRRT3, PSAP, PTGDS, PTN, PTPRD, PTPRF, PTPRG, PTPRK, PTPRN, PTPRN2, PTPRS, PTPRZ1, PVALB, QDPR, QPCT, QSOX1, QSOX2, RARRES2, RBP3, RBP4, RELN, RELT, RGMA, RGMB, RNASE1, RNASE4, RNASE6, RNASET2, ROBO1, RTN4R, RTN4RL2, SAA1, SCG2, SCG3, SCG5, SCN3B, SCRG1, SDF4, SELENBP1, SELENOP, SELL, SEMA3B, SEMA3G, SEMA4B, SEMA6A, SEMA6D, SEMA7A, SERPINA1, SERPINA10, SERPINA3, SERPINA4, SERPINA5, SERPINA6, SERPINA7, SERPINC1, SERPIND1, SERPINF1, SERPINF2, SERPING1, SERPINI1, SEZ6, SEZ6L, SEZ6L2, SFRP4, SGCE, SHBG, SIAE, SIRPA, SLC38A10, SLC39A10, SLC3A2, SLC5A5, SLITRK1, SOD1, SOD3, SORCS1, SORCS3, SORL1, SORT1, SPARC, SPARCL1, SPINT2, SPOCK1, SPOCK2, SPOCK3, SPON1, SPP1, SUSD5, TAFA2, TAGLN, TCN2, TF, TGFBI, TGFBR3, TGOLN2, THBS4, THY1, TIMP1, TIMP2, TMEM132A, TMEM132C, TMEM132D, TNFRSF21, TNR, TNXB, TPI1, TPP1, TREM2, TTR, TXN, UBA52, UCHL1, VASN, VCAM1, VCAN, VGF, VIM, VSIG4, VSTM2B, VTN, VWF, WFDC2, WFIKKN2, XXYLT1, XYLT1, YWHAE, YWHAZ

Column: pone.0206478.s006.xlsx-100_proteins_2_unique_peptides-Gene_names; pone.0206478.s006.xlsx-CV_s_RCV_s-Gene_names
Caption: proteins decreased from 791 to 610 proteins (S2 File) and from 223 to 216 (**S3 File**)  CSF core proteome (216).All listed proteins were identified with at least two unique peptides in 100% of the samples. The file provides information regarding protein IDs, protein names, gene names, numbers of unique peptides, and LFQ intensities, as well as CVt, CVg, RCVt and RCVg, for every protein.(XLSX)  Click here for additional data file
Genes (207): A1BG, A2M, AFM, AGT, AHSG, ALB, ALCAM, ALDOA, AMBP, APLP1, APOA1, APOA2, APOA4, APOD, APOE, APOH, APP, ATRN, AZGP1, B2M, B4GAT1, BCAN, C16orf89, C1QB, C1QC, C1R, C1S, C2, C3, C4B, C5, C6, C7, C8B, C8G, C9, CACNA2D1, CADM1, CADM3, CADM4, CALR, CD14, CD163, CD59, CDH13, CDH2, CFB, CFD, CFH, CFI, CHGA, CHGB, CHI3L1, CHL1, CLEC3B, CLSTN1, CLU, CNDP1, CNTN1, CNTN2, COL18A1, COL1A1, COL1A2, COL6A1, CP, CPB2, CPE, CPQ, CRTAC1, CSF1, CST3, CTSD, DAG1, DKK3, DNER, ECM1, ECM2, EFEMP1, ENDOD1, ENPP2, EPHA4, F12, F2, F5, FAM3C, FBLN1, FCGBP, FGA, FGB, FGG, FN1, GAPDH, GC, GM2A, GOT1, GPX3, GSN, HABP2, HP, HPX, HRG, HSPA5, HSPG2, IGF2, IGFBP2, IGFBP4, IGFBP6, IGFBP7, IGSF8, IL6ST, ITIH1, ITIH2, ITIH4, ITIH5, KLK6, KNG1, LCAT, LGALS3BP, LMAN2, LRG1, LSAMP, LTBP4, LUM, MCAM, MEGF8, MMP2, NCAM1, NCAM2, NCAN, NEGR1, NELL2, NEO1, NFASC, NPC2, NPTX1, NPTXR, NRCAM, NRXN1, NRXN2, NRXN3, NTM, NUCB1, OGN, OPCML, ORM1, ORM2, PAM, PCOLCE, PCSK1N, PEBP1, PEBP4, PENK, PGLYRP2, PIK3IP1, PKM, PLG, PLTP, PLXNB2, POMGNT1, PRCP, PROC, PROS1, PSAP, PTGDS, PTPRD, PTPRG, PTPRN2, PTPRS, PTPRZ1, QSOX1, RARRES2, RBP4, RELN, RNASET2, SCG2, SCG3, SELENBP1, SEMA7A, SERPINA1, SERPINA3, SERPINA4, SERPINA5, SERPINA6, SERPINC1, SERPIND1, SERPINF1, SERPINF2, SERPING1, SERPINI1, SEZ6, SIRPA, SOD1, SOD3, SPARC, SPARCL1, SPOCK1, SPP1, TF, TGFBI, THY1, TIMP1, TIMP2, TMEM132A, TTR, UBA52, VGF, VTN

Column: pone.0206478.s004.xlsx-100_proteins_1unique_peptide-Gene_names; pone.0206478.s004.xlsx-CV_s_RCV_s-Gene_names
Caption: the variability, only 223 proteins that were found in all 36 samples were used (**S1 File**)  CSF protein list (223).All listed proteins were identified with at least one unique peptide in 100% of the samples. The file provides information regarding protein IDs, protein names, gene names, numbers of unique peptides, and LFQ intensities, as well as CVt, CVg, RCVt and RCVg, for every protein.(XLSX)  Click here for additional data file
Genes (210): A1BG, A2M, AFM, AGT, AHSG, ALB, ALCAM, ALDOA, ALDOC, AMBP, APLP1, APOA1, APOA2, APOA4, APOD, APOE, APOH, APP, ATRN, AZGP1, B2M, B4GAT1, BCAN, BTD, C16orf89, C1QB, C1QC, C1R, C1S, C2, C3, C4B, C5, C6, C7, C8B, C8G, C9, CACNA2D1, CADM1, CADM3, CADM4, CALR, CD14, CD163, CD59, CDH13, CDH2, CFB, CFD, CFH, CFI, CHGA, CHGB, CHI3L1, CHL1, CLEC3B, CLSTN1, CLU, CNDP1, CNTN1, CNTN2, COL18A1, COL1A1, COL1A2, COL6A1, CP, CPB2, CPE, CPQ, CRTAC1, CSF1, CST3, CTSD, DAG1, DKK3, DNER, ECM1, ECM2, EFEMP1, ENDOD1, ENPP2, EPHA4, F12, F2, F5, FAM3C, FBLN1, FCGBP, FGA, FGB, FGG, FN1, GAPDH, GC, GM2A, GOT1, GPX3, GSN, HABP2, HP, HPX, HRG, HSPA5, HSPG2, IGF2, IGFBP2, IGFBP4, IGFBP6, IGFBP7, IGSF8, IL6ST, ITIH1, ITIH2, ITIH4, ITIH5, KLK6, KNG1, LCAT, LGALS3BP, LMAN2, LRG1, LSAMP, LTBP4, LUM, MCAM, MEGF8, MMP2, NCAM1, NCAM2, NCAN, NEGR1, NELL2, NEO1, NFASC, NPC2, NPTX1, NPTXR, NRCAM, NRXN1, NRXN2, NRXN3, NTM, NUCB1, OGN, OPCML, ORM1, ORM2, PAM, PCOLCE, PCSK1N, PEBP1, PEBP4, PENK, PGLYRP2, PIK3IP1, PKM, PLG, PLTP, PLXNB2, POMGNT1, PRCP, PROC, PROS1, PSAP, PTGDS, PTPRD, PTPRG, PTPRN2, PTPRS, PTPRZ1, QSOX1, RARRES2, RBP4, RELN, RNASET2, SCG2, SCG3, SCG5, SELENBP1, SEMA7A, SERPINA1, SERPINA3, SERPINA4, SERPINA5, SERPINA6, SERPINC1, SERPIND1, SERPINF1, SERPINF2, SERPING1, SERPINI1, SEZ6, SIRPA, SOD1, SOD3, SPARC, SPARCL1, SPOCK1, SPP1, TF, TGFBI, THY1, TIMP1, TIMP2, TMEM132A, TTR, UBA52, VGF, VTN

Column: pone.0206478.s007.xlsx-Tabelle1-Gene_name
Caption: we propose a summarizing CSF core proteome of 244 proteins in healthy human individuals (**S4 File**)  CSF compositional proteins in healthy human individuals.Merging of the strict protein list (S1 File) and the extended table of proteins provided by Hühmer et al. and Stoop et al. The file provides information regarding protein IDs and protein names, as well as which proteins were listed by Hühmer et al. or Stoop et al. and were simultaneously identified in our samples.(XLSX)  Click here for additional data file
Genes (229): A1BG, A2M, ACACA, ACTB, ADAM22, AFM, AGT, AHSG, ALB, ALCAM, ALDOA, AMBP, APCS, APLP1, APOA1, APOA2, APOA4, APOD, APOE, APOH, APOL1, APP, ATRN, AZGP1, B2M, B4GAT1, BCAN, BTD, C16orf89, C1QB, C1QC, C1R, C1S, C2, C3, C4A, C4B, C5, C6, C7, C8B, C8G, C9, CACNA2D1, CADM1, CADM2, CADM3, CADM4, CALR, CD14, CD163, CD59, CDH13, CDH2, CFB, CFD, CFH, CFI, CHGA, CHGB, CHI3L1, CHL1, CLEC3B, CLK2, CLSTN1, CLU, CNDP1, CNTN1, CNTN2, COL18A1, COL1A1, COL1A2, COL4A1, COL6A1, CP, CPB2, CPE, CPQ, CRTAC1, CSF1, CST3, CTSD, DAG1, DKK3, DNER, ECM1, ECM2, EFEMP1, ENDOD1, ENPP2, EPHA4, F12, F2, F5, FAM3C, FBLN1, FCGBP, FGA, FGB, FGG, FN1, GAPDH, GC, GFAP, GM2A, GOT1, GPX3, GSN, GSTP1, HABP2, HBB, HBD, HP, HPX, HRG, HSPA5, HSPG2, IGF2, IGFBP2, IGFBP4, IGFBP6, IGFBP7, IGSF8, IL6ST, ITIH1, ITIH2, ITIH4, ITIH5, KLK6, KNG1, LCAT, LDHB, LGALS3BP, LMAN2, LRG1, LSAMP, LTBP4, LUM, MCAM, MEGF8, MMP2, NCAM1, NCAM2, NCAN, NEGR1, NELL2, NEO1, NFASC, NPC2, NPDC1, NPTX1, NPTXR, NRCAM, NRXN1, NRXN2, NRXN3, NTM, NUCB1, OGN, OPCML, ORM1, ORM2, PAM, PCOLCE, PCSK1N, PEBP1, PEBP4, PENK, PGLYRP2, PIK3IP1, PKM, PLG, PLTP, PLXNB2, POMGNT1, PRCP, PRDX1, PRNP, PROC, PROS1, PSAP, PTGDS, PTPRD, PTPRG, PTPRN2, PTPRS, PTPRZ1, QSOX1, RARRES2, RBP4, RELN, RNASE1, RNASET2, SAA4, SCG2, SCG3, SELENBP1, SEMA7A, SEMG2, SERPINA1, SERPINA3, SERPINA4, SERPINA5, SERPINA6, SERPINC1, SERPIND1, SERPINF1, SERPINF2, SERPING1, SERPINI1, SEZ6, SEZ6L, SIRPA, SOD1, SOD3, SPARC, SPARCL1, SPOCK1, SPP1, TF, TGFBI, THY1, TIMP1, TIMP2, TMEM132A, TTR, UBA52, VGF, VTN
